Paper: PMC4513647
Source: Rummagene, which extracts columns of genes from supplementary tables. Genes are given as human symbols even where the study used another organism, and not in the table's order.

Column: srep12448-s13.xls-Significantly_dysregulated_mRNA-Unnamed_6
Caption: Supplementary Table 5
Genes (33): IGFBP4, RTL3, POLR1G, AP2B1, ARF3, USP18, TRAF2, RNF25, GATAD2B, SOX2, RAB13, HDAC8, BAX, RYR1, C4B, HPS6, ZBTB38, C4A, PCDHAC2, DCTN1, GFAP, RASD1, DRD1, RPRM, TRAPPC3, ERH, SLC8A2, PRR7, GRM5, PRMT1, ZC3H13, VTI1B, DYNLL2
